Gene lists read by software from the paper's tables and supplementary files (Rummagene). Names were converted to human gene symbols, whatever the organism studied; row order is not kept.

Genes (31): CCR1, CCR5, CD160, CD27, CD300A, CD96, CFP, CHST12, CLEC10A, CLEC4A, CSF1, CSF1R, CTSW, CXCL10, CXCL11, CXCL9, CYBB, CYTH4, FASLG, FCN1, HCK, ITK, KLRB1, KLRK1, LAG3, LILRB1, MMP19, MS4A6A, SIGLEC1, TFEC, TNFAIP6
Column: 13046_2025_3319_MOESM11_ESM.docx-0-Gene

Paper: PMC11818027
